Gene lists read by software from the paper's tables and supplementary files (Rummagene). Names were converted to human gene symbols, whatever the organism studied; row order is not kept.

Genes (2341): A2ML1, ABCA12, ABCB11, ABCB4, ABCB5, ABCG1, ABCG5, ABCG8, ABHD17C, ABLIM3, ACAN, ACAP1, ACP5, ACP7, ACSL5, ACSM4, ACTA2, ACTB, ACTBL2, ACTG2, ACTL8, ADAM12, ADAM19, ADAM23, ADAM28, ADAM8, ADAM9, ADAMDEC1, ADAMTS12, ADAMTS14, ADAMTS18, ADAMTS2, ADAMTS20, ADAMTS6, ADAMTS7, ADAMTSL1, ADAMTSL5, ADAP1, ADH4, ADH6, ADORA2B, ADORA3, ADRB3, ADTRP, AEBP1, AFAP1, AGMAT, AGMO, AGR2, AGR3, AGRP, AHNAK2, AHR, AICDA, AIF1, AIM2, AIRE, AK4, AK5, AKAP14, AKR1B10, AKR1B15, AKR1C4, ALDH3A1, ALDH3B1, ALDH3B2, ALDOC, ALKAL1, ALOX15, ALOX15B, ALOX5AP, ALPG, ALPI, ALPK2, ALPP, ALX1, AMIGO2, AMIGO3, AMN, AMPD1, AMTN, ANGPT2, ANGPTL2, ANGPTL7, ANK1, ANKFN1, ANKRD18B, ANKRD30BL, ANKRD33, ANKRD34B, ANKRD40CL, ANKRD45, ANKRD55, ANKS4B, ANLN, ANO1, ANO7, ANTXR1, ANTXR2, ANXA1, ANXA10, ANXA13, ANXA2, ANXA8, ANXA8L1, AOAH, AOC1, AP1S3, APCDD1L, APCS, APELA, APLN, APLNR, APOA4, APOBEC1, APOBEC3C, APOBEC3D, APOBEC3G, APOBR, APOC1, APOE, APOL1, APOL6, AQP10, AQP5, AQP6, AQP9, AREG, ARHGAP15, ARHGAP23, ARHGAP25, ARHGAP27, ARHGAP30, ARHGAP40, ARHGAP42, ARHGDIB, ARL11, ARL14, ARL14EPL, ARL2BP, ARL4C, ARL4D, ARL9, ARMH4, ARPC1B, ARRDC5, ARSI, ASB2, ASF1B, ASIC2, ASPHD2, ASPM, ASPN, ATG9B, ATOH1, ATP10A, ATP2C2, ATP6V0D2, AUNIP, AURKA, AURKB, AXDND1, AXL, B2M, B3GALT2, B3GALT4, B3GNT3, B3GNT6, B4GALNT1, B4GALNT2, B4GALNT3, BAIAP2L2, BANK1, BASP1, BATF, BCAN, BCAR3, BCAS1, BCAS4, BCL11B, BCL2A1, BCL2L15, BCO1, BDNF, BEAN1, BEND4, BEND6, BFSP2, BGN, BICD1, BIK, BIRC3, BIRC5, BIRC7, BLACAT1, BLK, BLM, BMAL2, BMP3, BMP4, BMP7, BNC2, BPI, BPIFA2, BPIFB1, BRINP1, BRINP3, BST1, BST2, BTBD16, BTBD19, BTK, BTLA, BTN1A1, BTNL3, BTNL8, BUB1, BUB1B, C11orf86, C11orf87, C12orf42, C12orf56, C16orf54, C19orf33, C19orf84, C1QA, C1QB, C1QC, C1QTNF12, C1QTNF2, C1orf54, C1orf94, C2, C20orf144, C22orf15, C2orf15, C3orf70, C3orf80, C5orf46, C5orf52, C6orf15, C7orf57, C8B, C8orf74, C9orf50, CA14, CA7, CA9, CABP4, CACNA1E, CACNA2D3, CACNB3, CACNG4, CACNG6, CACNG8, CALB2, CALCR, CALD1, CALHM3, CALHM5, CALHM6, CAMK2N1, CAMK4, CAMP, CAPG, CAPN12, CAPN5, CAPN8, CAPN9, CAPSL, CARD11, CARD16, CARD18, CARTPT, CASP5, CATSPER1, CATSPERH, CAV1, CAVIN1, CBLN2, CBR3, CBY2, CCDC170, CCDC190, CCDC33, CCDC73, CCDC78, CCDC80, CCDC89, CCIN, CCK, CCL13, CCL15, CCL17, CCL18, CCL19, CCL20, CCL21, CCL22, CCL24, CCL25, CCL26, CCL3, CCL3L3, CCL4, CCL4L1, CCL5, CCL7, CCL8, CCN4, CCN6, CCNA1, CCNA2, CCNB1, CCNB2, CCNJL, CCNP, CCR3, CCR4, CCR5, CCR7, CCR8, CCR9, CCRL2, CD109, CD163L1, CD177, CD180, CD19, CD1A, CD1B, CD1C, CD1E, CD2, CD200R1, CD200R1L, CD207, CD22, CD247, CD248, CD27, CD28, CD300A, CD300C, CD300LB, CD300LF, CD37, CD38, CD3D, CD3E, CD3G, CD4, CD40LG, CD48, CD5, CD52, CD53, CD55, CD58, CD6, CD69, CD7, CD70, CD74, CD79A, CD79B, CD80, CD82, CD83, CD86, CD8B, CD96, CDA, CDC20, CDC20B, CDC25C, CDC42EP2, CDC45, CDCA2, CDCA5, CDCA7, CDCA8, CDH11, CDH13, CDH16, CDH17, CDH2, CDH3, CDH6, CDHR2, CDHR4, CDHR5, CDK1, CDKN2A, CDKN2B, CDKN3, CDR2L, CDSN, CDT1, CDX1, CEACAM1, CEACAM18, CEACAM20, CEACAM21, CEACAM3, CEACAM5, CEACAM6, CEACAM7, CELSR1, CEMIP, CENPA, CENPE, CENPF, CENPI, CENPK, CENPM, CENPU, CENPW, CEP55, CERKL, CES1, CFAP144, CFAP300, CFAP45, CFAP54, CFAP73, CFH, CFL1, CGB5, CGB7, CGB8, CGREF1, CHI3L2, CHIT1, CHP2, CHRDL2, CHRNA1, CHRNA3, CHRNA5, CHRNB4, CHST13, CHST6, CHSY3, CIB3, CIBAR2, CILP2, CIMAP1C, CIMIP1, CIMIP2C, CIP2A, CIT, CKAP2, CKAP2L, CKMT1A, CKMT1B, CKS2, CLCA1, CLCA2, CLCN1, CLDN11, CLDN18, CLDN2, CLDN23, CLEC10A, CLEC11A, CLEC17A, CLEC2B, CLEC2L, CLEC3A, CLEC4C, CLEC6A, CLEC9A, CLIC1, CLIC3, CLMB, CLRN3, CLSPN, CMKLR2, CMTM3, CNN1, CNR2, CNTN1, CNTNAP2, COL10A1, COL11A1, COL12A1, COL14A1, COL16A1, COL17A1, COL1A1, COL1A2, COL22A1, COL24A1, COL3A1, COL4A1, COL4A2, COL5A1, COL5A2, COL6A2, COL6A3, COL6A5, COL7A1, COL8A1, COL8A2, COL9A2, COLEC10, COLEC12, COMP, CORIN, CORO1A, CORO2A, COTL1, COX20, COX6B2, COXFA4L3, CP, CPA6, CPED1, CPN2, CPNE5, CPNE7, CPS1, CPVL, CPXM1, CPXM2, CPZ, CR1, CR2, CRABP2, CRACD, CRB2, CRCT1, CREB3L3, CREG2, CRIPTO, CRISP3, CRISPLD1, CRLF2, CRTAM, CRYBB1, CRYBG2, CRYGD, CRYGN, CRYM, CSF2, CSF2RA, CSF2RB, CST1, CST2, CST4, CST6, CST7, CSTA, CSTB, CSTL1, CT83, CTHRC1, CTLA4, CTSB, CTSC, CTSE, CTSK, CTSS, CTSW, CTXN2, CWH43, CXCL10, CXCL13, CXCL14, CXCL16, CXCL3, CXCL5, CXCL8, CXCL9, CXCR3, CXCR4, CXCR5, CXCR6, CXorf65, CYBB, CYBRD1, CYP1B1, CYP24A1, CYP26A1, CYP27C1, CYP2B6, CYP2C18, CYP2C9, CYP2F1, CYP2S1, CYP2W1, CYP4F12, CYP4F2, CYP4F3, CYSLTR2, CYTIP, DACT1, DACT3, DAPP1, DAW1, DAZL, DCAF12L1, DCBLD2, DCHS2, DCSTAMP, DDIAS, DDX47, DDX60, DEPDC1, DEPDC1B, DEXI, DGKI, DHDH, DHRS9, DIAPH3, DIO2, DIPK1C, DKK1, DKK2, DKK3, DKK4, DLEU7, DLGAP1, DLGAP5, DLX5, DLX6, DMBT1, DMBX1, DMP1, DMRT3, DNAH2, DNAH8, DNAJB13, DNAJC5B, DOCK11, DOCK2, DOK5, DOK6, DPEP2, DPPA4, DPYSL3, DQX1, DRAXIN, DRC1, DRC12, DRD1, DRGX, DRP2, DSC3, DSG3, DSG4, DTHD1, DTL, DUOX1, DUOX2, DUOXA1, DUOXA2, DUSP5, DUSP6, E2F1, E2F2, E2F7, E2F8, ECEL1, ECM1, ECM2, ECT2, EDAR, EDIL3, EDNRA, EFNA2, EFNA3, EFNA5, EFNB1, EFNB2, EGFL6, EGLN3, EGR2, EGR3, EGR4, ELF4, ELK3, ELOVL6, EMB, EME1, EMILIN1, EMILIN2, EMP1, EMP3, EN1, EN2, ENKUR, ENO2, ENTHD1, ENTPD1, ENTPD2, EPHA2, EPHA3, EPHA4, EPHA7, EPHB1, EPHX3, EPHX4, EPPK1, EPS8L1, EPS8L3, EPSTI1, EPYC, ERAP2, ERCC5, ERCC6L, EREG, ERN2, ESCO2, ESM1, ESPL1, ESPN, ETV1, ETV7, EVA1B, EVI2A, EVI2B, EVPL, EVPLL, EVX1, EXO1, EXOC3L4, EYA1, EYA2, F12, F2R, F2RL2, F5, FA2H, FABP1, FABP2, FABP3, FABP6, FADD, FAM111B, FAM124B, FAM133A, FAM151A, FAM163A, FAM177B, FAM178B, FAM180A, FAM216B, FAM25A, FAM3D, FAM81A, FAM81B, FANCD2OS, FAP, FAR2, FASLG, FBLN2, FBN1, FBN2, FBXO32, FBXO39, FCAMR, FCER1A, FCER1G, FCER2, FCGBP, FCGR1A, FCGR2A, FCGR2B, FCGR3A, FCGR3B, FCHO1, FCN1, FCRL1, FCRL2, FCRL3, FCRL4, FCRL5, FCRLA, FDCSP, FER1L6, FERMT1, FERMT3, FEZF1, FFAR2, FGD5, FGF1, FGF18, FGF19, FGF2, FGF20, FGF23, FGF3, FGF5, FGFBP1, FGL2, FHL2, FHOD3, FIBCD1, FKBP10, FLNC, FLRT3, FLVCR2, FN1, FNDC1, FNDC10, FNDC11, FOLH1, FOLR1, FOLR2, FOSL1, FOXA1, FOXB1, FOXC2, FOXD1, FOXD2, FOXF2, FOXH1, FOXI1, FOXJ1, FOXL1, FOXM1, FOXP3, FOXQ1, FOXS1, FPR1, FPR2, FPR3, FRMD5, FRMD6, FRZB, FSCN1, FSTL1, FUT2, FUT3, FUT6, FUT7, FXYD3, FXYD4, FXYD5, FYB1, FZD10, FZD7, GABRA2, GABRA3, GABRD, GABRP, GABRQ, GABRR1, GAD1, GAL3ST2, GAL3ST4, GALNT14, GALNT5, GAP43, GAPDH, GAPT, GAS2L3, GAST, GATA3, GATA5, GBA3, GBP1, GBP2, GBP3, GBP4, GBP5, GBX2, GCHFR, GCNT1, GCNT3, GDA, GDF3, GDF5, GDNF, GDPD2, GEM, GGTA1, GIMAP2, GINS1, GINS2, GINS4, GIP, GJA1, GJA3, GJA5, GJB2, GJB3, GJB4, GJB5, GJB6, GJC2, GLI1, GLI2, GLIPR1, GLIPR2, GLIS1, GLT8D2, GLYATL2, GMFG, GNA15, GNAT3, GNB4, GNG13, GNG8, GNGT1, GNLY, GP5, GPA33, GPBAR1, GPC5, GPC6, GPNMB, GPR132, GPR137B, GPR141, GPR15, GPR153, GPR171, GPR174, GPR176, GPR18, GPR183, GPR20, GPR31, GPR35, GPR55, GPR65, GPR68, GPR78, GPR85, GPR87, GPRC5A, GPRIN1, GPSM3, GPX2, GPX8, GRAMD1B, GRAMD2A, GRAP, GRAPL, GREB1L, GREM1, GREM2, GRIK4, GRIN2D, GRM5, GRN, GRP, GSDMA, GSDMC, GSDME, GTSE1, GUCA1A, GUCY2C, GZMA, GZMB, GZMH, GZMK, GZMM, H1-3, H1-5, H2AC11, H2AC13, H2AC14, H2AC17, H2AC7, H2BC11, H2BC13, H2BC14, H2BC17, H2BC26, H3C10, H3C12, H3C2, H3C3, H3C4, H3C8, H4C11, H4C12, H4C9, HAPLN1, HAPLN3, HAS1, HAS2, HAS3, HAVCR1, HAVCR2, HBEGF, HCAR1, HCAR2, HCAR3, HCK, HCST, HDAC10, HDAC9, HECW1, HENMT1, HEPH, HES2, HFE, HHIPL1, HHLA2, HJURP, HK2, HLA-A, HLA-B, HLA-C, HLA-DMA, HLA-DMB, HLA-DOA, HLA-DOB, HLA-DPA1, HLA-DPB1, HLA-DQA1, HLA-DQA2, HLA-DQB1, HLA-DQB2, HLA-DRA, HLA-DRB1, HLA-DRB5, HLA-F, HLA-G, HMCN1, HMGA1, HMGA2, HMMR, HMOX1, HMX3, HOPX, HOXA1, HOXA10, HOXA11, HOXA13, HOXA3, HOXA6, HOXA7, HOXA9, HOXB1, HOXB13, HOXB2, HOXB5, HOXB6, HOXB7, HOXB8, HOXB9, HOXC10, HOXC11, HOXC13, HOXC4, HOXC6, HOXC8, HOXC9, HOXD10, HOXD9, HPDL, HPGD, HPGDS, HPSE, HR, HRH1, HROB, HS3ST1, HS3ST2, HS3ST3A1, HSD11B1, HSD11B2, HSD17B12, HSD17B6, HTR1A, HTR1B, HTR1D, HTR2A, HTR2B, HTR3C, HTR3E, HTR7, HTRA1, HTRA3, HTRA4, HVCN1, IBSP, ICAM1, ICAM3, ICOS, IDO1, IER5L, IFI16, IFI27, IFI27L2, IFI35, IFI44, IFI44L, IFI6, IFIT2, IFIT3, IFITM1, IFITM10, IFNA1, IFNE, IFNG, IFNGR2, IFNL1, IGF2BP1, IGF2BP3, IGFBP1, IGFBP3, IGFBP5, IGFBP7, IGFL1, IGFL2, IGFL3, IGFL4, IGLON5, IGSF6, IGSF9, IHH, IKZF1, IKZF3, IL10, IL11, IL12B, IL12RB1, IL13RA2, IL16, IL17B, IL17C, IL17REL, IL18, IL19, IL1A, IL1R2, IL1RAP, IL1RAPL2, IL1RN, IL2, IL20RB, IL21R, IL22RA2, IL24, IL26, IL2RA, IL2RB, IL2RG, IL36B, IL36G, IL37, IL40, IL4I1, IL7R, IL9R, ILDR2, INHBA, INPP4B, INPP5D, INSL3, INSL4, INSYN2B, IQGAP3, IRAK2, IRF1, IRF4, IRF8, IRX5, ISG15, ISG20, ISL2, ISLR, ISLR2, ITGA1, ITGA11, ITGA2, ITGA3, ITGA4, ITGAD, ITGAL, ITGB2, ITGB4, ITGB5, ITGB6, ITGB7, ITGBL1, ITIH2, ITIH3, ITIH6, ITK, ITLN1, ITPKA, ITPRID1, IVL, IYD, IZUMO1R, JAML, JPH2, JPT1, JSRP1, JUP, KCNA10, KCNA7, KCND2, KCNE3, KCNK1, KCNK13, KCNMB1, KCNN4, KCNS1, KCP, KCTD17, KERA, KHDRBS2, KIAA1549L, KIAA1755, KIAA2012, KIF11, KIF14, KIF15, KIF18A, KIF18B, KIF20A, KIF23, KIF26B, KIF2C, KIF4A, KIFC1, KIR2DL4, KLF2, KLF4, KLF5, KLHDC7B, KLHL14, KLHL30, KLHL38, KLHL4, KLHL6, KLK10, KLK4, KLK5, KLK6, KLK7, KLK8, KLRB1, KLRF2, KMO, KNL1, KPNA7, KREMEN2, KRT12, KRT14, KRT15, KRT16, KRT17, KRT19, KRT20, KRT23, KRT3, KRT36, KRT5, KRT6A, KRT6B, KRT7, KRT75, KRT79, KRT81, KRT9, KRTAP2-3, KRTAP4-1, KRTAP5-5, KYNU, LAG3, LAIR2, LAMA3, LAMA4, LAMB3, LAMC2, LAMP5, LANCL3, LAPTM5, LAX1, LAYN, LBH, LCK, LCN1, LCN2, LCP1, LCP2, LCT, LDLRAD1, LDLRAD4, LEF1, LEMD1, LGALS1, LGALS3, LGALS3BP, LGALS4, LGALS7, LGALS7B, LGALS9, LGALS9B, LGALS9C, LGR5, LGR6, LHFPL7, LHX1, LHX5, LIF, LILRA4, LILRB4, LIPG, LIPH, LIPK, LIPN, LMNB1, LOX, LOXL1, LOXL2, LPAR5, LPCAT2, LPCAT4, LRFN4, LRP1, LRRC15, LRRC18, LRRC19, LRRC31, LRRC34, LRRC4C, LRRC55, LRRC66, LRRIQ4, LRRN1, LRRTM1, LSP1, LST1, LTA, LTB, LTBP1, LTBP2, LTK, LUM, LUZP2, LY6D, LY6E, LY6K, LY75, LY86, LY9, LY96, LYPD1, LYPD2, LYPD3, LYPD5, LYZ, MAB21L2, MAB21L3, MAB21L4, MACROD2, MAD2L1, MAL2, MALL, MAP1A, MAP1LC3B2, MAP4K1, MARCKSL1, MARCO, MARVELD1, MATN3, MBOAT2, MC2R, MC4R, MC5R, MCEMP1, MCHR1, MCM10, MCUB, MDFI, MDK, MEGF10, MEI1, MELK, MELTF, MEP1B, MET, MFAP2, MFAP5, MFSD2A, MFSD2B, MGLL, MGP, MIA, MICB, MIF, MILR1, MISP, MIXL1, MKI67, MLN, MLPH, MMD, MME, MMEL1, MMP1, MMP10, MMP11, MMP12, MMP13, MMP14, MMP16, MMP2, MMP20, MMP28, MMP3, MMP7, MMP8, MMP9, MN1, MND1, MNDA, MNMIP1, MOGAT2, MOGAT3, MOXD1, MPEG1, MPZL2, MRC1, MRC2, MROH2A, MROH6, MROH9, MS4A1, MS4A10, MS4A4A, MS4A6A, MS4A8, MSL3B, MSLN, MSMB, MSN, MSR1, MSRB3, MST1R, MSX2, MTFR2, MTMR11, MUC12, MUC13, MUC16, MUC17, MUC2, MUC3A, MUC4, MUC5AC, MUC5B, MUCL3, MX1, MX2, MXRA5, MXRA8, MYADM, MYB, MYBL1, MYCN, MYEOV, MYH11, MYH13, MYH14, MYH4, MYL10, MYL9, MYLK, MYO1A, MYO1E, MYO1G, MYO7B, MYOF, MZB1, NAGS, NALF1, NAT2, NBL1, NCAPG, NCAPH, NCF1, NCF2, NCKAP1L, NCR1, NCR3, NDC80, NDE1, NDNF, NDP, NECTIN4, NEFL, NEIL3, NEK2, NELL1, NELL2, NEU4, NFAM1, NHERF4, NHS, NIBAN3, NINJ2, NIPAL4, NKAIN3, NKAIN4, NKG7, NKX1-2, NKX3-2, NKX6-2, NLRP4, NLRP7, NMU, NMUR2, NNMT, NOD2, NOG, NOTUM, NOX1, NOX4, NOX5, NPBWR1, NPC1L1, NPFFR1, NPFFR2, NPR3, NPSR1, NPTX1, NPY4R, NPY4R2, NQO1, NR1I2, NREP, NRG3, NRIP3, NRK, NRP2, NT5E, NTF4, NTM, NTMT2, NTS, NTSR1, NUF2, NUGGC, NUSAP1, NXF3, NXPE2, NXPH3, OAS1, OAS2, OAS3, OASL, OBP2A, OCIAD2, ODAM, ODAPH, OIP5, OLFML1, OLFML2B, OLR1, OMD, ONECUT3, OPCML, OPN1SW, OPN3, OPRK1, OR10H1, OR1N2, OR2B6, OR52E8, ORC6, OSBPL10, OSBPL3, OSCAR, OSM, OTOA, OTOR, OXTR, P2RX5, P2RY10, P2RY13, P2RY14, P2RY2, P3H2, P4HA3, PADI1, PADI3, PAEP, PALLD, PAQR8, PARPBP, PAX1, PAX5, PAX7, PAX8, PBK, PBX4, PCDH7, PCED1B, PCK1, PCLAF, PCOLCE, PCOLCE2, PDCD1, PDCD1LG2, PDE4B, PDE4C, PDE6G, PDLIM4, PDLIM7, PDPN, PDZRN4, PENK, PERM1, PF4, PF4V1, PFKP, PGLYRP3, PHACTR3, PHGR1, PHLDA2, PI15, PI16, PI3, PIF1, PIGR, PIK3CG, PIM2, PIMREG, PITX1, PITX2, PIWIL1, PKIA, PKM, PKMYT1, PKP1, PLA2G10, PLA2G2A, PLA2G2C, PLA2G2D, PLA2G2F, PLA2G3, PLA2G7, PLAAT2, PLAAT4, PLAC1, PLAC8, PLAT, PLAU, PLAUR, PLCD3, PLD4, PLEK, PLEK2, PLEKHG1, PLEKHN1, PLEKHO1, PLIN3, PLK1, PLK4, PLPP4, PLS1, PLXDC2, PLXNC1, PMAIP1, PMCH, PMEPA1, PNCK, PNMA1, PNMA2, PNOC, PNP, PNPLA3, POC1A, PODNL1, POLQ, POSTN, POU2AF1, POU2AF2, POU2F3, PPARG, PPBP, PPEF1, PPFIA2, PPM1N, PPP1R14C, PPP1R14D, PPP1R1C, PPP1R3G, PPP2R2C, PPY, PRAC2, PRAF2, PRAME, PRAP1, PRB1, PRB2, PRB3, PRDM1, PRF1, PRICKLE4, PRKCB, PRND, PROC, PRR11, PRR15, PRR29, PRR5L, PRRX1, PRRX2, PRSS21, PRSS23, PRSS33, PRSS41, PRXL2B, PSAPL1, PSCA, PSMB8, PSMB9, PSORS1C1, PTAFR, PTCRA, PTGER2, PTGES, PTGIS, PTGS2, PTHLH, PTK6, PTK7, PTPN7, PTPRC, PTPRE, PTPRH, PTPRR, PTTG1, PVALB, PXDN, PYCARD, PYDC1, PYGB, PYHIN1, PYURF, QPCT, R3HDML, RAB23, RAB31, RAB33A, RAB34, RAB42, RAB7B, RAC2, RACGAP1, RAD51, RAD51AP1, RAD54L, RAET1E, RAET1L, RANGRF, RARRES1, RASAL1, RASGEF1B, RASSF10, RASSF2, RBM34, RBP3, RCN3, RCSD1, RDM1, REG4, RELN, RELT, REN, RENBP, REP15, RETN, RFLNA, RFPL4B, RFTN1, RGS1, RGS10, RGS13, RGS18, RGS20, RGS4, RGS6, RHBDL2, RHOH, RIBC2, RIPOR2, RIPPLY3, RMI2, RNASE6, RND3, RNF183, RNF223, RNF39, ROBO1, ROR2, ROS1, RP1, RP1L1, RPE65, RPL39L, RPL41, RPTN, RRAD, RRAS, RRM2, RSAD2, RSPO2, RTKN2, RTP2, RTP4, RUFY4, RUMY1, RUMY2, RUMY3, RUNX1, RUNX2, RUNX3, RXFP4, S100A10, S100A11, S100A14, S100A16, S100A2, S100A3, S100A4, S100A5, S100A6, S100G, S100P, S1PR4, SACK1A, SACK1D, SACK1E, SAG, SAMD14, SAMD5, SAMD9, SAMSN1, SAPCD2, SASH3, SCD, SCEL, SCHIP1, SCIMP, SCIN, SCO2, SCT, SCUBE3, SDC1, SDCBP2, SDK2, SDR16C5, SDS, SEC14L2, SEC14L4, SELL, SELP, SELPLG, SEMA3A, SEMA3C, SEMA3D, SEMA3E, SEMA7A, SEMG1, SERINC2, SERPINA1, SERPINA11, SERPINA9, SERPINB10, SERPINB11, SERPINB2, SERPINB3, SERPINB4, SERPINB5, SERPINB7, SERPINB9, SERPINE1, SERPINE2, SERPINH1, SERTAD1, SERTAD4, SFN, SFRP2, SFRP4, SFTA2, SGCD, SGIP1, SGO1, SGPP2, SH2D1A, SH2D1B, SH2D2A, SH2D7, SH3BP1, SH3KBP1, SH3TC2, SHCBP1, SHD, SHF, SHH, SHISA2, SHISA8, SHISAL2A, SHOX2, SHROOM3, SI, SIAH3, SIGLEC12, SIGLEC14, SIGLEC15, SIGLEC6, SIGLEC7, SIGLEC8, SIM2, SIRPG, SIT1, SIX1, SKA3, SKAP2, SLA, SLA2, SLAMF6, SLAMF7, SLAMF8, SLAMF9, SLC10A2, SLC12A2, SLC13A2, SLC13A5, SLC15A3, SLC16A1, SLC16A3, SLC16A4, SLC16A5, SLC16A6, SLC18A1, SLC1A1, SLC22A2, SLC22A3, SLC24A2, SLC24A3, SLC26A3, SLC26A9, SLC28A2, SLC2A1, SLC2A3, SLC2A5, SLC37A2, SLC39A2, SLC39A4, SLC44A4, SLC45A3, SLC47A1, SLC4A11, SLC52A1, SLC52A3, SLC5A1, SLC5A10, SLC5A12, SLC5A5, SLC67A1, SLC6A14, SLC6A6, SLC6A7, SLC7A3, SLC7A4, SLC7A7, SLC9A2, SLC9A3, SLC9A4, SLC9B2, SLCO1B1, SLITRK3, SLITRK6, SLPI, SMCO2, SMIM22, SMIM24, SMIM45, SMPX, SNCA, SNCAIP, SNCG, SNORC, SNX20, SORCS2, SORCS3, SOSTDC1, SOWAHD, SOX11, SOX2, SOX21, SOX30, SP140, SP6, SPACA4, SPAG5, SPARC, SPATA12, SPATA31C2, SPC24, SPDEF, SPDYE3, SPI1, SPIB, SPIC, SPINK4, SPINK5, SPINK6, SPIRE2, SPMAP2L, SPMIP11, SPN, SPOCD1, SPOCK2, SPON1, SPON2, SPRR1A, SPRR1B, SPRR3, SPTSSB, SQLE, SRGN, SRMS, SRPX2, SSC5D, SSPN, ST6GAL1, ST6GAL2, ST6GALNAC1, ST6GALNAC5, ST8SIA2, ST8SIA4, ST8SIA6, STAC, STAP1, STEAP1, STING1, STMN1, STMN2, STOML3, STON1-GTF2A1L, STON2, STPG4, STRA6, STYK1, SUCNR1, SUGCT, SULF1, SULF2, SULT1B1, SULT1C2, SULT1C3, SULT1E1, SULT2B1, SUSD3, SYNC, SYNDIG1, SYT1, SYT11, SYT12, SYT13, SYTL2, SYTL3, TAAR1, TAC3, TACC3, TAFA3, TAFA5, TAGAP, TAGLN, TAP1, TASL, TBC1D10C, TBC1D2, TBX15, TBX18, TBX20, TBX4, TBXAS1, TCEAL7, TCF23, TCL1A, TCN1, TDO2, TECTB, TEKT1, TEKT4, TENM2, TENM4, TERT, TESPA1, TEX15, TEX35, TFAP2A, TFF1, TFF2, TFF3, TGFB1I1, TGFB2, TGFBI, TGM2, TGM5, THBS1, THBS2, THEMIS, THEMIS2, THSD7B, THY1, TIAM2, TICRR, TIFAB, TIGIT, TIMD4, TIMP1, TIMP2, TINAG, TIPE2, TK1, TLR10, TLR7, TLR8, TLX2, TM4SF20, TM4SF4, TM4SF5, TM6SF1, TM6SF2, TMC1, TMC5, TMC7, TMC8, TMEM114, TMEM119, TMEM130, TMEM132A, TMEM132E, TMEM150B, TMEM154, TMEM156, TMEM158, TMEM171, TMEM176A, TMEM176B, TMEM190, TMEM200A, TMEM200C, TMEM215, TMEM233, TMEM238L, TMEM244, TMEM255A, TMEM26, TMEM270, TMEM35A, TMEM40, TMEM45B, TMEM52B, TMEM54, TMEM71, TMEM82, TMEM92, TMIGD2, TMPRSS15, TMPRSS3, TMPRSS4, TMSB10, TMT1B, TNC, TNFAIP6, TNFRSF10A, TNFRSF11A, TNFRSF11B, TNFRSF13B, TNFRSF13C, TNFRSF17, TNFRSF18, TNFRSF21, TNFRSF8, TNFRSF9, TNFSF11, TNFSF13B, TNFSF15, TNFSF18, TNFSF4, TNFSF8, TNFSF9, TNIP3, TNN, TNNT1, TNS4, TOP2A, TOR4A, TP63, TPM4, TPRG1, TPX2, TRABD2A, TRAF3IP3, TRAT1, TREM1, TREM2, TREML2, TRIM10, TRIM14, TRIM15, TRIM29, TRIM31, TRIM40, TRIM54, TRIP13, TROAP, TRPA1, TRPC7, TRPM8, TSHZ2, TSLP, TSPAN1, TSPAN15, TSPAN18, TSPAN2, TSPAN5, TSPAN8, TTC24, TTC6, TTC9, TTK, TTYH3, TUBA1B, TUBA4B, TUBAL3, TWIST1, TYMP, TYROBP, TYRP1, UBASH3A, UBASH3B, UBD, UBE2C, UBE2T, UBXN10, UCN2, UCP2, UGT1A1, UGT1A10, UGT1A3, UGT1A6, UGT1A7, UGT1A8, UGT1A9, UGT2B28, UGT2B4, UGT3A2, UHRF1, ULBP2, ULBP3, UNC5B, UNC93A, UPK1B, UPK2, UPK3A, UPK3B, USH1C, UTS2, VASH2, VASP, VAV1, VCAN, VDR, VEGFC, VGLL1, VILL, VMO1, VNN1, VNN2, VPREB3, VRTN, VSIG1, VSIG10L, VSIG2, VSNL1, VSTM1, VSTM2L, VSTM4, VWA3B, WAS, WDFY4, WDR38, WDR62, WFDC1, WFDC10B, WFDC12, WFDC13, WFDC2, WFDC3, WIPF1, WNT10A, WNT2, WNT7A, WNT7B, WT1, XCL2, XCR1, XDH, XIRP1, XKR5, XKR9, XKRX, XRCC4, ZBED2, ZBED6, ZBP1, ZBTB7C, ZBTB9, ZC3H11A, ZCCHC12, ZFHX4, ZFP57, ZFPM2, ZG16B, ZIC2, ZIC5, ZNF185, ZNF280A, ZNF365, ZNF385A, ZNF469, ZNF474, ZNF488, ZNF521, ZNF559-ZNF177, ZNF593, ZNF695, ZNF804A, ZNF860, ZPLD1, ZSCAN4, ZWINT
Column: 41467_2024_45097_MOESM9_ESM.xlsx-Supplementary_table_6-Unnamed_7

Paper: PMC10821902 (part 2 of 2)
